Paper: PMC7419034
Gene lists read by software from the paper's tables and supplementary files (Rummagene). Names were converted to human gene symbols, whatever the organism studied; row order is not kept.

Column: CAS-111-2987-s003.xlsx-Sheet1-Unnamed_1
Caption: .01 by TCC analysis, expressing levels of log2[read count]>1, and |log2[fold change]|> 0.8 (Table **S1**)  Table S1  Click here for additional data file
Genes (821): A1BG, A4GALT, ABCD1, ABCD2, ABHD16B, ABLIM2, ABLIM3, ACOX3, ACRV1, ADAM22, ADAM28, ADAMTS1, ADGRA3, ADGRG6, ADGRL3, ADHFE1, ADPRM, AFAP1L2, AGMO, AKR1C4, ALDH8A1, ALDOB, ALG10, ALG10B, ALPK1, ALX4, AMIGO3, AMPD3, AMZ1, ANGPTL3, ANGPTL4, ANXA1, ANXA3, AOC3, APLF, APOA4, APOL6, APOM, APPL2, AQP3, AQP4, AQP7, ARHGAP18, ARHGAP39, ARHGAP44, ARHGDIB, ARHGEF17, ARHGEF33, ARHGEF38, ARL17B, ARL4A, ARMCX5, ARMH1, ARPP21, ARSI, ARSJ, ATAD3C, ATF7IP2, ATP10D, ATP2A1, ATP6V0A1, ATP6V1C2, ATP7B, AURKC, AVIL, AVPR1A, B3GALT2, BAAT, BBOX1, BCL2L15, BICC1, BIRC3, BLOC1S3, BLTP1, BMF, BMP2, BMP4, BMP8B, BMPR2, BNIPL, BOK, BORCS8-MEF2B, BRD3OS, BRME1, BST1, BTC, C12orf60, C14orf119, C19orf18, C1QTNF12, C1RL, C20orf204, C6orf47, C8orf48, CA5A, CACNA1B, CACNA1D, CAMK2A, CAMSAP3, CAPN8, CARD14, CARD16, CATSPERD, CATSPERG, CAVIN2, CCDC116, CCDC122, CCDC141, CCDC198, CCDC32, CCDC57, CCDC71, CCDC80, CCL20, CCN1, CCN2, CCR1, CCRL2, CCSER1, CD101, CD200R1, CDC42BPA, CDH19, CDH6, CDHR3, CDKN2B, CELSR1, CEMP1, CER1, CERS4, CETP, CFAP141, CFAP161, CFAP210, CFAP44, CFAP65, CFAP91, CFP, CHAC1, CHMP6, CHPF2, CHRNA10, CHSY3, CIDEC, CILP2, CIMAP2, CLDN18, CLDN2, CLEC10A, CLEC18A, CLEC18B, CLEC2L, CLRN3, CLTRN, CNBD2, CNNM1, COL11A1, COL11A2, COL12A1, COL4A5, COLEC12, CP, CRACDL, CREB3L3, CRIP2, CSF1R, CSPG5, CTRL, CTSF, CUZD1, CXCL1, CXCL3, CXCL5, CXCL6, CXCL8, CXCR4, CYP1A1, CYP26B1, CYP39A1, CYP4F12, CYP4F3, D2HGDH, DCAF4L1, DCDC2, DCHS2, DCLK2, DDIT4, DDR2, DDX43, DENND2D, DENND3, DHFR2, DHRSX, DIO1, DISC1, DKK1, DNAH1, DNAH10, DNAH5, DNAI4, DNAJB13, DNAJC10, DNAJC30, DNHD1, DOLK, DST, DUSP4, DUSP5, DUSP6, DZIP3, E2F5, ECM2, ECRG4, EDN1, EFCAB8, EFHC1, EFNA1, EFNB3, EGF, ELK3, ENOX1, EPHA5, EPHA6, ERBB4, ERV3-1, ESR1, ESRRB, ETAA1, EVPL, EXD3, EXT1, EXTL2, EYS, F11, F13B, F2RL2, FADS6, FAHD1, FAM151A, FAM184B, FAM229A, FAM47E, FAT1, FAT3, FAT4, FBLIM1, FBXO16, FBXO43, FERMT3, FGF12, FGF17, FILIP1, FLACC1, FMO1, FMO4, FMO5, FOXE1, FOXQ1, FRAT1, FREM1, FRY, FTCD, FZD1, FZD5, FZD6, FZD8, FZD9, GABRG1, GALE, GALNT15, GALNT5, GAREM2, GARIN1A, GASK1B, GBP1, GBP3, GCNA, GCNT2, GFI1, GFRA3, GHRL, GJA1, GJB7, GLCE, GLIPR1, GLIPR1L2, GLIS3, GLUL, GLYATL1, GLYCTK, GNAT2, GNB1L, GNG3, GPC5, GPR146, GPR155, GPR160, GPR37, GPR39, GPT, GPX2, GRB7, GRHL3, GRIA2, GRIN2C, GRIN3A, GSDMB, GUCA1B, GZMM, H1-4, H2BC21, H6PD, HAS2, HAVCR2, HCAR1, HCLS1, HCN4, HECW2, HERPUD1, HERPUD2, HEXD, HIBADH, HIF1A, HIVEP3, HLF, HLX, HMGCS2, HMOX1, HNRNPL, HNRNPLL, HNRNPU, HOXA2, HPGD, HPN, HPS5, HPS6, HS3ST3A1, HSD11B1L, HSD17B3, HSF2BP, HTRA4, IER3, IFI27, IFT70A, IGF1R, IGFBP3, IGFBP5, IGSF10, IHH, IHO1, IKZF4, IL11RA, IL16, IL17RE, IL18, IL20RB, IL31RA, IL3RA, IL4I1, IL6R, INHBB, IPCEF1, IRAK1BP1, IRF7, IRF8, IRS2, ITGA10, ITGA2, ITGB6, ITIH1, ITIH3, ITIH4, ITPKA, ITPRIPL2, IWS1, JAG1, JOSD1, KANK3, KCND3, KCNH7, KCNJ3, KCTD11, KIAA1614, KISS1, KL, KLB, KLF9, KLHL15, KLHL22, KLHL23, KLHL29, KLK14, KLRC2, KLRC3, KLRK1, KRT23, KRT80, KRTAP19-5, LACC1, LACTB, LAMB4, LAT2, LCOR, LCT, LDLRAD4, LGALS9, LIMA1, LIME1, LNP1, LPAR6, LRFN3, LRFN5, LRGUK, LRIT3, LRRC39, LRRC45, LRRC56, LTBP2, LUM, LURAP1L, LYG1, LYSMD4, LYVE1, MAB21L2, MAGI2, MAML2, MAML3, MAMLD1, MAP10, MAP1B, MAP3K10, MAP4, MAP6D1, MAPT, MARCHF3, MASP2, MAT1A, MATN3, MAVS, MBLAC2, MDGA1, MEIOC, MFSD6, MGLL, MICAL2, MLANA, MOSMO, MPLKIP, MPP3, MPP4, MSANTD1, MSRA, MTCL1, MTR, MUC6, MYCBPAP, MYH3, MYL7, MYLK2, MYO1E, MYOF, MYOM1, MYOZ2, MYRFL, NAA11, NAPEPLD, NAV3, NBPF3, NCF2, NCMAP, NDRG4, NES, NEURL1, NHLH1, NIM1K, NLN, NLRC4, NNMT, NOTCH1, NOTUM, NPFF, NPHP4, NPNT, NPPB, NR0B2, NRAP, NTF3, NTN4, NUGGC, NUPR1, NXN, OAS1, OLFM3, OR2I1, OSMR, P2RX2, P3H2, PALMD, PAQR5, PARP14, PARP8, PCDH17, PCDH9, PCDHB10, PCDHB11, PCDHB13, PCDHB14, PCDHB3, PCDHB8, PCLO, PCNX4, PCSK4, PDE11A, PDE3A, PDE3B, PDE4B, PDE6G, PDE9A, PDGFB, PDGFC, PEX5L, PGAP3, PGGHG, PIEZO2, PIGC, PIGG, PIGL, PIGN, PIGZ, PILRA, PITHD1, PJVK, PKHD1, PKLR, PLA2G10, PLA2G4A, PLA2R1, PLAC8L1, PLCD4, PLCE1, PLCXD1, PLCXD3, PLEKHG6, PLEKHS1, PLIN1, PLPP6, PLXND1, PMFBP1, PNLDC1, POU2F2, POU5F1B, PPL, PPP1R12B, PPP1R14A, PPP1R3C, PRDM1, PRDM15, PRG2, PRLR, PROM1, PRR22, PRR3, PRR35, PRSS23, PRSS35, PRUNE1, PSD2, PTGDR2, PTGER4, PTGR3, PTH2R, PZP, QRFP, QRICH2, RAB3IL1, RAD51AP2, RALYL, RAP2B, RAPSN, RASA4, RASD1, RASEF, RASSF9, RBBP6, RBM12B, RBMS2, RCAN2, RCN3, REC114, RELN, RMND1, ROBO1, ROBO2, RPH3A, RPH3AL, RRAD, RRH, RRM2, RSPH3, RTL10, RTL8C, RTN4RL1, RXRA, SAA4, SACK1C, SACK1H, SAXO4, SCG5, SCN5A, SCN7A, SCN9A, SCUBE2, SDCBP2, SDR42E1, SEL1L3, SELPLG, SERPINB8, SETBP1, SETD1B, SH3BP2, SH3D19, SHB, SHTN1, SI, SIRT4, SKAP2, SKIDA1, SLA2, SLC12A2, SLC16A12, SLC17A2, SLC19A3, SLC22A1, SLC22A13, SLC22A14, SLC22A9, SLC24A1, SLC25A27, SLC26A3, SLC26A4, SLC28A1, SLC2A5, SLC2A6, SLC35G2, SLC38A3, SLC38A8, SLC38A9, SLC3A2, SLC45A2, SLC47A2, SLC4A11, SLC4A4, SLC4A5, SLC51A, SLC5A11, SLC5A2, SLC6A13, SLC6A16, SLC6A4, SLC6A9, SLC7A11, SLCO1B3, SLFN12, SLFN5, SLIT1, SLIT2, SLITRK6, SMC1B, SMIM10, SMIM8, SMPD3, SNAP25, SNORC, SNRNP48, SOAT2, SOWAHB, SPACA6, SPARCL1, SPATA31G1, SPATA31H1, SPATA32, SPDYA, SPRN, SPRY3, SPSB4, SPTB, SRRD, SRRM5, ST14, ST6GALNAC2, ST8SIA5, STAC, STAC3, STC2, STK33, STK39, STS, STXBP5L, SYCP3, SYNDIG1L, SYP, TAF7L, TAGLN, TBC1D8B, TBCK, TBX15, TBX4, TCAP, TCIM, TEAD2, TECTA, TERF2, TEX29, TG, TGFB1I1, TGFB2, TGFB3, TGM4, TGM5, THSD4, THSD7A, TIGD5, TIMD4, TINCR, TLNRD1, TMC6, TMED6, TMEM102, TMEM115, TMEM156, TMEM177, TMEM187, TMEM212, TMEM231, TMEM37, TMEM38A, TMEM52B, TMEM59L, TMEM60, TMEM80, TMEM86B, TMEM87B, TMTC2, TNFRSF21, TNNI1, TOE1, TRA2A, TRANK1, TRIM4, TRIM67, TRIM73, TRPV3, TSHZ2, TSPO2, TSPYL2, TSPYL4, TTC36, TTLL9, TUBA1A, TUBA8, TUBB1, TUBGCP6, TYW2, UAP1L1, UBASH3B, UBOX5, UCHL3, UCP3, UGT2B11, UGT2B4, UNC13C, UNC5CL, USP40, VDR, VEGFD, VEPH1, VGLL3, VN1R1, VNN2, VPS13A, VSTM5, VXN, WAS, WDR27, WFIKKN1, WNT2B, WNT3, XKR9, YTHDC1, YY2, ZBTB26, ZBTB37, ZBTB42, ZBTB47, ZC3H12B, ZDHHC14, ZDHHC23, ZFHX2, ZFHX4, ZFP2, ZFP82, ZFX, ZMYND10, ZNF154, ZNF233, ZNF333, ZNF396, ZNF418, ZNF441, ZNF540, ZNF568, ZNF571, ZNF582, ZNF660, ZNF726, ZNF763, ZNF789, ZNF805, ZNF829, ZNRF3, ZSWIM5
